Paper: PMC9298960
Source: Rummagene, which extracts columns of genes from supplementary tables. Genes are given as human symbols even where the study used another organism, and not in the table's order.

Column: v1.xml-Table_1-A
Genes (9): APEX1 GMPS MAP3K1 MCL1 PDPK1 PGD TLN1 TOP2B TXNRD1
